Paper: PMC6011073
Source: Rummagene, which extracts columns of genes from supplementary tables. Genes are given as human symbols even where the study used another organism, and not in the table's order.

Column: MI2018-7852742.nxml--Gene_symbol
Caption: one of a small group of genes that are likely potential targets for miR-487b (**Table 3**)  Transcripts with conserved 3′UTR sites for miR-487bCXC 12NRARPASTN1NELFKAT6BPRKCAEFHD2MAP2K4ZNF219RNF165PCDH7EPHA3IRS1POU2F1
Genes (13): ARK2C, ASTN1, EFHD2, EPHA3, IRS1, KAT6B, MAP2K4, NRARP, NSMF, PCDH7, POU2F1, PRKCA, ZNF219
